Source: Rummagene, which extracts columns of genes from supplementary tables. Genes are given as human symbols even where the study used another organism, and not in the table's order.

Genes (32): MEA1 ZNF623 CTNNB1 NSD1 KAT6A LZTR1 MAP2 EIF4A2 NSD2 CUL3 KDM5B ARID1A MED13L MEIS2 PTPN11 CACNA1A CHD4 TCF12 TLK2 SMAD2 RABGAP1L SRRM2 KAT6B CERT1 RBFOX2 EP300 POGZ GANAB NAA15 ARID1B KANSL1 CHD7
Column: 41467_2020_Article_16487.nxml--Gene
Caption: CHD. 33 genes were prioritized. **2**  Information of genes prioritized for congenital heart disease (CHD)KDM5BMLL2NAA15CHD7RBFOX2PTPN11POGZCTNNB1TCF12KANSL1MEIS2EIF4A2WHSC1KAT6BMAP2CUL3ARID1BKAT6ANSD1EP300CACNA1AMEA1ZNF623GANABCOL4A3BPLZTR1RABGAP1LMED13LTLK2ARID1ASRRM2CHD4SMAD2

Paper: PMC7287090
